Paper: PMC12901490
Gene lists read by software from the paper's tables and supplementary files (Rummagene). Names were converted to human gene symbols, whatever the organism studied; row order is not kept.

Column: Table1.docx-1-Parameters
Genes (8): CCL2, CXCL10, HGF, IL10, IL17A, IL2, IL4, IL6
